Source: Rummagene, which extracts columns of genes from supplementary tables. Genes are given as human symbols even where the study used another organism, and not in the table's order.

Genes (5): IL22 IL13 TNFRSF4 IL31 TSLP
Column: cia-18-1641.nxml--Target
Caption: US Food and Drug Administration (FDA) and the European Medicines Agency (EMA) (refer to **Table 1**)  Biologics Therapies for ADIL-4αIL-13IL-31IL-22IL-12/IL-23IL-33IgEOX40TSLP

Paper: PMC10558003
